Paper: PMC10355205
Gene lists read by software from the paper's tables and supplementary files (Rummagene). Names were converted to human gene symbols, whatever the organism studied; row order is not kept.

Column: jcav14p1689s1.pdf-0-Unnamed_0
Caption: Supplementary figures and tables  Click here for additional data file
Genes (30): AJUBA, CASP8, CDKN2A, CREBBP, EP300, EPHA5, FAT1, FAT4, FBXW7, GRM3, HRAS, KMT2A, KMT2C, KMT2D, LRP1B, LRRK2, MGAM, NFE2L2, NOTCH1, NSD1, PCLO, PIK3CA, PRKDC, PTPRD, RELN, RNF213, ROS1, SPEN, TGFBR2, TP53
